Source: Rummagene, which extracts columns of genes from supplementary tables. Genes are given as human symbols even where the study used another organism, and not in the table's order.

Genes (17): ADAM29, ARID1A, ATP10B, CBFB, CDH1, CTCF, GATA3, GRHL2, MAP2K4, MAP3K1, MED23, MYO6, NPAS4, PIK3CA, RUNX1, TBX3, TP53
Column: pone.0283004.s002.csv--Gene
Caption: and only included those with an FDR lower than 0.01 in our analysis (see **S1 Table**)  Driver genes for luminal breast cancer.Genes selected by CancerMapp pipeline that showed significant changes along the progression of gene expression profiles.(CSV)  Click here for additional data file

Paper: PMC10019724
